Paper: PMC9372159
Gene lists read by software from the paper's tables and supplementary files (Rummagene). Names were converted to human gene symbols, whatever the organism studied; row order is not kept.

Column: 41467_2022_31375_MOESM4_ESM.xlsx-Supplementary_Data_5-Unnamed_6
Caption: We assembled a primary cohort comprising **1**  Supplementary data
Genes (389): ABCD4, ABCE1, ABHD15, ABR, ACKR3, ACLY, ACOT7, ACTG1, ADAMTS18, ADGRB3, ADGRF3, AGPAT4, AJAP1, AKNA, ALCAM, ALK, ANAPC2, ANGPT1, ANK3, ANKRD13B, ANKS1B, ANLN, APAF1, ARHGAP18, ARHGAP24, ARHGEF11, ARID1B, ARPP21, ARSG, ASTN2, ATP2A2, ATP6V0A1, ATXN7L1, AUTS2, B4GALT1, BACH2, BBS9, BCAT1, BIRC6, BPIFB4, BRD4, BSN, CA10, CAMK1D, CAMKMT, CARD9, CAST, CASTOR1, CBL, CCDC141, CCDC180, CCL16, CDC6, CDH2, CDH20, CENPL, CHAT, CHCHD6, CHIC2, CHRNB3, CLDN11, CNTN4, CNTN5, CNTNAP5, COL18A1, COL4A1, COL4A2, COMMD1, CP, CPEB1, CPNE9, CRADD, CRBN, CRIM1, CTNNA3, CTNNB1, CTNND2, CYP2B6, CYP2D6, CYRIB, DAPK1, DBF4B, DDC, DDHD1, DDX23, DDX5, DENND1A, DENND4C, DGKB, DIAPH3, DIP2C, DLG2, DLGAP1, DLGAP4, DMD, DMRT1, DNAH8, DOCK3, DOCK4, DPP10, DPPA4, DSCAM, ECRG4, EFCAB6, EFR3A, EIF1AX, EIF2A, EML4, EMSY, ENPEP, EPB41L2, EPHX2, ESD, ESRRG, ETNPPL, ETV4, EYS, F5, FAM167A, FANCD2, FARP1, FBXW10, FGGY, FHIT, FKBP15, FKBP9, FMN1, FOXN3, FOXP1, FOXP2, FPR1, FSD1L, FUT8, G6PC1, GALNT13, GALNT17, GAPVD1, GAS7, GASK1A, GIGYF1, GLCCI1, GLIPR1L2, GOLGA8A, GOLM1, GPATCH1, GPATCH8, GPD2, GPR141, GRB2, GRB7, GRIA2, GRID2, GRIN2C, GRM7, GSK3B, GSN, GSR, GUCA2B, GUCY1A1, GXYLT2, HEPHL1, HHIP, HPSE2, HS3ST4, HS6ST2, HS6ST3, HSD17B3, IFI16, IGF2BP2, IGF2BP3, IL20RB, ILK, IMMP2L, IQCK, IRAG2, ISCA1, ITGA9, ITGAE, ITPR1, ITPR2, JARID2, KALRN, KAT6B, KCNH8, KCNIP4, KCNK3, KCNQ3, KDM6B, KIAA1217, KIAA1671, KIF26B, KRT8, LAMA1, LAMB2, LAMB4, LAP3, LARGE1, LASP1, LETM1, LGR5, LHPP, LINGO2, LIPH, LRBA, LRMDA, LSAMP, LTBP3, LTK, MACROD2, MAGEE2, MAN1A2, MAP2, MAP4, MAPK10, MATCAP2, MBP, MCPH1, MGAT4C, MGAT4D, MIB1, MIEF2, MOB1B, MOG, MPL, MTREX, MYH7B, MYO18B, MYO5C, MYRIP, NAA10, NCAPD3, NCEH1, NDUFV3, NF2, NFATC2, NFYC, NIN, NKAIN3, NLRP1, NOL4L, NOTCH1, NRXN1, NRXN3, NT5E, NUP188, PACS2, PAFAH1B1, PANX1, PARD3, PARD3B, PARP9, PBX3, PCBP4, PDE1A, PDE4D, PDGFRA, PDIA5, PEMT, PHACTR2, PHTF2, PI16, PIK3R5, PIP4K2B, PIPOX, PLCB1, PLCXD3, PLD1, PLEKHM1, PLOD1, PLXDC2, PPM1F, PPP1R8, PPP1R9A, PRAG1, PRKCD, PRKN, PROS1, PRPF40A, PSMB5, PSMG2, PTBP1, PTPN1, PTPN13, PTPRD, PTPRF, PTPRN2, PUS10, PYM1, RAB10, RAB18, RAB5A, RABGEF1, RARRES1, RASGEF1C, RBFOX1, RCN3, REC114, REDIC1, REEP3, RGS17, RGS22, RHBDF2, RIPK2, RNF130, RNF150, ROBO1, ROBO2, ROR2, RORB, RPS3A, RTN4RL1, SBF2, SCNN1A, SEL1L2, SEMA3C, SEMA6D, SEZ6, SEZ6L, SF3A1, SH3BP4, SHB, SKAP1, SKP2, SLC47A1, SLC6A18, SMARCAD1, SPATA16, SPDYA, SPECC1L, SPEF2, SRCIN1, SRPK2, SSR2, SSUH2, STAG1, STK31, SYNE1, TAOK1, TAOK3, TDRD7, TEKT1, TENM3, THAP12, THRB, TIFA, TIMP2, TM9SF4, TMEM101, TMEM232, TMTC2, TNNI1, TRIM25, TRIM27, TRIM5, TRIO, TSC2, TSPAN9, TTC28, TTC3, TTLL7, TUT4, TYW3, UBE2W, UBOX5, UBR5, UPB1, USP14, VAT1, VGLL4, VHL, VPS53, VPS8, WDR72, WNT7B, ZAR1L, ZCWPW2, ZFAT, ZFPM2, ZFTRAF1, ZNF148, ZNF239, ZNF264, ZNF540, ZNF565, ZNF608, ZNF83, ZNRF2, ZNRF3, ZSCAN30

Column: 41467_2022_31375_MOESM4_ESM.xlsx-Supplementary_Data_5-Unnamed_12
Caption: We assembled a primary cohort comprising **1**  Supplementary data
Genes (401): ABHD15, ABL1, ABLIM2, ABR, ACACA, ACAD8, ADAMTS18, ADAMTSL3, ADGRB3, AGPAT4, AIM2, AKAP7, ALCAM, ALK, ALPK1, ANAPC2, ANGPT1, ANKRD42, ANKRD46, ANKS1B, AOAH, APOBEC3A, ARHGAP19, ARHGAP24, ARID1B, ARID3A, ARIH1, ARL2, ARMC8, ASTN2, ATP2B2, ATXN7L1, AUTS2, AXIN2, BACH2, BAIAP2L1, BBS9, BCAS3, BCOR, BIRC6, BMPER, BPIFB6, BRCA1, BRCA2, BRD3, BRD4, C6orf132, CA10, CA8, CABP7, CACNA1B, CALN1, CAMK1D, CARD9, CATSPERT, CAVIN4, CBFA2T3, CBL, CCDC141, CCDC148, CCNY, CDC27, CDH2, CDH23, CDH4, CEP135, CEP192, CHMP4B, CHRDL1, CLTCL1, CNTN4, CNTNAP5, COL18A1, COL2A1, COL4A2, COMMD1, CPEB1, CSMD3, CTNNA3, CTNNB1, CTNND2, CUX2, CXCL12, CYP11A1, CYP2B6, CYP7B1, CYRIB, DBF4B, DCHS1, DCHS2, DDX24, DDX31, DGKB, DHX40, DIAPH2, DIAPH3, DIPK1A, DLG2, DLGAP1, DMD, DNAH17, DNAI7, DOCK3, DOCK4, DPP10, DPPA2, DPPA4, DSCAM, DTNA, DYNC1I1, EEFSEC, EFCAB6, EIF4B, ELF2, ELMO1, ELMOD3, ENTPD7, ERCC6, ESRP1, ETV5, EYS, FAM135B, FANCC, FHIT, FMN1, FOXN3, FSD1L, FUT8, GAA, GABRR1, GALNT13, GALNT17, GC, GDPD5, GLCCI1, GLIPR1L2, GLIS3, GLRB, GPC5, GPR141, GRB10, GRB2, GRB7, GRID2, GRIN3A, GRM7, GSK3B, GUCY1A1, GUCY1B1, HCFC1, HECA, HHIP, HOXC11, HS3ST4, HS6ST2, IBTK, IGF2BP3, IMMP2L, INPP4B, IP6K1, IRAG2, IRAK2, ITGA9, ITGAV, ITIH3, ITPR2, JAKMIP3, JARID2, JMJD1C, KALRN, KANSL1, KCNH8, KCNIP4, KCNMA1, KCNS3, KIAA1217, KIF26B, LAMA1, LAMB2, LAMB4, LAP3, LARGE1, LARP4B, LASP1, LHPP, LIMK2, LMNTD1, LRBA, LRMDA, LSAMP, LTBP2, MACROD1, MACROD2, MAP2, MAP2K6, MAP3K11, MAP7, MAPK1, MAPK10, MBP, MCPH1, MDFIC, METRNL, MGAT4C, MGAT5, MIB1, MINK1, MKI67, MMP16, MOG, MYCT1, MYH7B, MYO19, MYO3A, MYO5B, MYO5C, MYRIP, NAGS, NCEH1, NCOR1, NEK6, NELFA, NELFCD, NFATC2, NID1, NIN, NLRP5, NODAL, NOSIP, NPDC1, NPLOC4, NRP2, NRXN1, NRXN3, NT5C3A, NWD1, ORC4, OSBPL7, PACS2, PAFAH1B1, PANX1, PARD3, PARD3B, PBX3, PCBP4, PCDHGA2, PCMTD2, PCYT2, PDE1C, PDE4D, PDIA5, PFN1, PHACTR2, PHF13, PIP4P2, PITPNM1, PKHD1L1, PKM, PLCXD3, PLCZ1, PLEKHA5, PLOD1, PLPPR1, POLR2M, PPM1B, PPP1R12C, PPP1R37, PPP1R8, PPP6C, PRC1, PRKN, PRR5, PSMB5, PTCHD1, PTP4A1, PTPA, PTPRD, PTPRF, PTPRN2, QSOX2, RAB11A, RAB20, RAB30, RAB5A, RALGDS, RASGEF1C, RASSF8, RBFOX1, RBP1, RBP3, RBPMS, RFC4, RGS17, RGS22, RGS3, RIMS2, RIPK2, RNF150, RNF187, RNF213, ROBO1, ROR2, RPS2, RPS6KA3, SCARA3, SCN5A, SDK1, SEL1L2, SEMA6D, SEZ6L, SGSM1, SH3BGR, SH3BP4, SKAP1, SKP2, SLC16A1, SLC25A13, SLC25A19, SLC25A21, SLC2A13, SLCO1B1, SMURF2, SOX10, SPARCL1, SPATA16, SPDYA, SPSB4, SRCAP, SREBF1, SRP68, SSR2, ST3GAL3, STAG1, STAT5A, STK31, STK33, STON1-GTF2A1L, SULT1A4, SUPT6H, SUSD4, SVEP1, SVIL, SYCP1, SYNGR2, SYTL2, TAFA2, TAFA5, TARBP2, TBC1D22A, TBC1D9, TBCD, TENM4, THAP12, THRB, TIMP2, TLK2, TM9SF4, TMEM101, TMEM232, TMEM72, TMLHE, TMTC2, TNRC6A, TREH, TRIM25, TRIM27, TRIO, TSC2, TSPAN9, TTC28, TTC29, TTC3, TTLL7, TYW1, UBE2L3, UBE2W, USP14, VAV2, VCL, VGLL4, VPS13A, WDPCP, WDR72, WDR88, YWHAE, ZBTB10, ZBTB37, ZBTB46, ZBTB7C, ZC3H7B, ZCWPW2, ZFAND3, ZFAT, ZFTRAF1, ZNF148, ZNF462, ZNF573, ZNF608, ZNF776, ZNRF3, ZSCAN30

Column: 41467_2022_31375_MOESM7_ESM.xlsx-Figure_4b-Unnamed_6
Genes (677): A2M, A2ML1, AAAS, AACS, ABCB9, ABCC9, ACACB, ACAD10, ACADS, ACRBP, ACSS3, ACTR6, ACVR1B, ADAMTS20, ADCY6, ADGRD1, ADIPOR2, AEBP2, AKAP3, ALDH1L2, ALDH2, AMDHD1, ANAPC5, ANAPC7, ANHX, ANKLE2, ANKRD13A, ANKRD52, ANKS1B, ANO2, ANO4, ANO6, APAF1, APOLD1, APPL2, AQP5, ARF3, ARHGAP9, ARHGDIB, ARID2, ARL1, ARPC3, ASB8, ASIC1, ATF1, ATF7, ATF7IP, ATN1, ATP23, ATP2A2, ATP2B1, ATP5F1B, ATP5MC2, ATP6V0A2, ATXN2, ATXN7L3B, B4GALNT3, BAZ2A, BCAT1, BCL2L14, BCL7A, BHLHE41, BICD1, BICDL1, BIN2, BLOC1S1, BLTP3B, BMAL2, BRAP, BRI3BP, BTG1, C12orf42, C12orf43, C12orf57, C12orf60, C12orf75, C1R, C1RL, C1S, C2CD5, CACNA1C, CACNB3, CALCOCO1, CAMKK2, CAND1, CAPRIN2, CAPS2, CAPZA3, CBX5, CCDC38, CCDC59, CCDC60, CCDC62, CCDC63, CCDC77, CCDC91, CCDC92, CCER1, CCND2, CCNT1, CCT2, CD163, CD163L1, CD4, CD63, CD9, CDCA3, CDK17, CDK2, CDKN1B, CEP290, CEP83, CERS5, CFAP251, CFAP54, CHD4, CHFR, CHPT1, CHST11, CIT, CKAP4, CLEC1B, CLEC2D, CLEC4D, CLEC7A, CLIP1, CLSTN3, CMAS, CNOT2, CNPY2, CNTN1, COL2A1, COPS7A, COPZ1, COQ5, CORO1C, COX14, COX6A1, CPM, CPNE8, CPSF6, CRACR2A, CRADD, CREBL2, CRY1, CS, CSAD, CSRNP2, CSRP2, CTDSP2, CUX2, DAZAP2, DCN, DCP1B, DCTN2, DDIT3, DDX11, DDX23, DDX51, DDX54, DDX55, DENND5B, DENR, DEPDC4, DERA, DGKA, DHX37, DIP2B, DNAH10, DNAI7, DNAJC22, DNM1L, DPPA3, DPY19L2, DRAM1, DRC10, DRC2, DTX3, DUSP16, DUSP6, DYNLL1, DYRK2, DYRK4, E2F7, EEA1, EID3, EIF2B1, EIF4B, ELK3, EMG1, EMP1, ENO2, EP400, EPS8, ERBB3, ERC1, ERGIC2, ERP29, ESPL1, ESYT1, ETFBKMT, ETFRF1, ETNK1, ETV6, FAABTP, FAIM2, FAM186A, FAM186B, FAM216A, FAM222A, FAM234B, FAR2, FBRSL1, FBXL14, FBXO21, FBXW8, FERRY3, FGD4, FGD6, FGFR1OP2, FICD, FKBP11, FKBP4, FMNL3, FOXJ2, FOXM1, FRS2, GABARAPL1, GALNT6, GAPDH, GARIN6, GAS2L3, GATC, GCN1, GDF11, GDF3, GIT2, GLI1, GLIPR1, GLIPR1L1, GLIPR1L2, GLT8D2, GLTP, GNB3, GNPTAB, GNS, GOLGA3, GOLT1B, GPN3, GPR19, GPRC5A, GRIN2B, GRIP1, GSG1, GTF2H3, GTSF1, GUCY2C, GXYLT1, GYS2, H1-7, H2AJ, HCFC2, HDAC7, HEBP1, HECTD4, HIP1R, HMGA2, HNRNPA1, HRK, HSP90B1, HVCN1, IFFO1, IFT81, IGF1, IGFBP6, IKBIP, IKZF4, ING4, INTS13, IPO8, IRAG2, IRAK3, IRAK4, ISCU, ITFG2, ITGA5, ITGA7, ITPR2, KANSL2, KCTD10, KDM2B, KDM5A, KIF21A, KIF5A, KITLG, KLHL42, KLRB1, KLRC1, KLRG1, KMT2D, KMT5A, KNTC1, KRAS, KRR1, KRT18, KRT7, KRT8, KSR2, LAG3, LARP4, LDHB, LEMD3, LETMD1, LGR5, LIMA1, LIN7A, LMBR1L, LMNTD1, LMO3, LPCAT3, LRIG3, LRP1, LRP6, LRRC23, LRRIQ1, LRRK2, LTA4H, LTBR, LUM, LYLDT1, M6PR, MAGOHB, MAP3K12, MAPKAPK5, MARCHF9, MBD6, MCRS1, MDM2, MED13L, MED21, METAP2, METTL1, METTL25, MFAP5, MGAT4C, MGP, MGST1, MLEC, MLF2, MLXIP, MMAB, MMP17, MON2, MORN3, MPHOSPH9, MRPL42, MRPL51, MRPS35, MSI1, MSRB3, MTERF2, MTRFR, MUC19, MVK, MYBPC1, MYG1, MYL6, MYL6B, NAA25, NAB2, NABP2, NACA, NANOG, NANOGP8, NAP1L1, NAV3, NCAPD2, NCKAP1L, NCKAP5L, NCOR2, NDUFA12, NDUFA9, NECAP1, NEDD1, NELL2, NEMP1, NFYB, NOC4L, NOP2, NOPCHAP1, NOS1, NR2C1, NT5DC3, NTN4, NUAK1, NUDT4, NUP107, NUP37, OAS1, OAS2, OAS3, ORAI1, OS9, OSBPL8, OTOGL, OVCH1, P2RX4, P3H3, PA2G4, PAH, PAN2, PARP11, PARPBP, PAWR, PCBP2, PCED1B, PDE1B, PDE3A, PEBP1, PEX5, PFDN5, PFKM, PGAM5, PHB2, PHC1, PHETA1, PHLDA1, PIANP, PIK3C2G, PIP4K2C, PITPNM2, PIWIL1, PKP2, PLBD1, PLBD2, PLCZ1, PLEKHA5, PLEKHG6, PLXNC1, POC1B, POLE, POLR3B, POP5, POU6F1, PPFIA2, PPFIBP1, PPHLN1, PPM1H, PPP1CC, PPP1R12A, PPTC7, PRDM4, PRIM1, PRKAB1, PRKAG1, PRPF40B, PRPH, PRR13, PRR4, PTGES3, PTHLH, PTMS, PTPN11, PTPN6, PTPRB, PTPRO, PTPRQ, PUS1, PUS7L, PWP1, PXN, PYM1, PYROXD1, PZP, R3HDM2, RAB21, RAB35, RAB3IP, RACGAP1, RAD51AP1, RAD52, RAN, RAP1B, RARG, RASSF3, RASSF8, RBM19, RBMS2, RECQL, REDIC1, RERG, RERGL, RESF1, RFC5, RFX4, RHNO1, RIC8B, RIMBP2, RIMKLB, RLIG1, RND1, RNF10, RNF34, RNF41, RNFT2, RPAP3, RPH3A, RPL41, RPL6, RPLP0, RPS26, RSRC2, RXYLT1, SARNP, SART3, SAXO6, SBNO1, SCAF11, SCARB1, SCN8A, SCNN1A, SCYL2, SENP1, SETD1B, SFSWAP, SH2B3, SHMT2, SINHCAF, SLC11A2, SLC15A4, SLC16A7, SLC25A3, SLC2A13, SLC2A14, SLC2A3, SLC35E3, SLC38A1, SLC38A2, SLC38A4, SLC41A2, SLC48A1, SLC4A8, SLC61A1, SLC6A15, SLC8B1, SLCO1A2, SLCO1B1, SLCO1C1, SMAGP, SMARCC2, SMARCD1, SMUG1, SNRNP35, SNRPF, SOCS2, SOX5, SP1, SPATS2, SPPL3, SPRYD3, SPSB2, SRGAP1, SRRM4, SRSF9, SSH1, SSPN, ST8SIA1, STAB2, STAT2, STAT6, STK38L, STRAP, STX2, SUDS3, SUOX, SYCP3, SYT1, SYT10, TAFA2, TAMALIN, TAOK3, TAPBPL, TARBP2, TBC1D15, TBK1, TBX3, TCHP, TCTN1, TCTN2, TDG, TEAD4, TESC, TFCP2, THAP2, TIGAR, TIMELESS, TM7SF3, TMBIM6, TMED2, TMEM106C, TMEM116, TMEM117, TMEM120B, TMEM132B, TMEM263, TMPO, TMPRSS12, TMT1A, TMTC1, TMTC2, TMTC3, TNFRSF1A, TNS2, TPCN1, TPH2, TPI1, TRAFD1, TRHDE, TRIAP1, TROAP, TRPV4, TSFM, TSPAN11, TSPAN19, TSPAN9, TUBA1A, TUBA1B, TUBA1C, TULP3, TWF1, TXNRD1, UBC, UBE2N, UBE3B, ULK1, UNC119B, UNG, UQCC6, USP15, USP30, USP44, USP5, UTP20, VAMP1, VEZT, VPS29, VPS33A, VPS37B, VSIG10, VWF, WASHC3, WASHC4, WBP11, WNK1, WNT5B, WSB2, XPOT, YAF2, YARS2, YBX3, YEATS4, ZBTB39, ZC3H11D, ZCCHC8, ZCRB1, ZDHHC17, ZFC3H1, ZNF10, ZNF140, ZNF268, ZNF384, ZNF385A, ZNF605, ZNF641, ZNF664, ZNF740, ZNF891
